Paper: PMC10161560
Source: Rummagene, which extracts columns of genes from supplementary tables. Genes are given as human symbols even where the study used another organism, and not in the table's order.

Column: 12989_2023_529_MOESM1_ESM.docx-4-Protein_accession_1; 12989_2023_529_MOESM1_ESM.docx-4-Abbreviation
Caption: min. The body weight changes of mice were monitored as shown in Supplementary Fig. **S1**  Supplementary Material 1
Genes (9): LCN2 TF ITGB2 CALM3 MLC1 MMP9 S100A9 S100A8 ITGAM
